Paper: PMC5946538
Gene lists read by software from the paper's tables and supplementary files (Rummagene). Names were converted to human gene symbols, whatever the organism studied; row order is not kept.

Column: 12931_2018_787_MOESM1_ESM.docx-0-Main_target
Caption: Rat-specific PCR primers and hydrolysis probes for interleukin-**1**  Relative quantification of mRNA expression. (DOCX 15 kb)
Genes (6): GAPDH IL6 NLRP3 SFTPB SFTPC VEGFA
